Paper: PMC8663782 (part 5 of 13)
Source: Rummagene, which extracts columns of genes from supplementary tables. Genes are given as human symbols even where the study used another organism, and not in the table's order.

Column: jciinsight-6-152288-s099.xlsx-Tcell_-_COVID_vs_fluA-Supplemental_File_3_Cell_Subtypes_All_Donors
Caption: Supplemental data set 3
Genes (1408): BCLAF1, ASXL2, PIM1, TRIM28, TMEM123, FOSB, CCNI, SEC22C, THRAP3, CENPM, BRPF1, HNRNPA1, EIF3L, FRG1, S1PR1, RANGAP1, PAG1, RPL3, UBN1, ANKHD1, AGO1, SCRN1, OSER1, PPP1R15B, UGP2, FCRL5, KLF3, RAN, HNRNPDL, TAB2, DAZAP2, SLFN5, BACH2, HINT1, TMC8, CCSER2, CXXC5, UTP18, PPP3CC, RPL17-C18orf32, CCT6A, MT-ND4, IARS1, PXN, DNAJB9, PRPF40A, PPP1R12A, HIPK1, HAT1, IER3, SEMA4D, APMAP, TOM1, FNDC3A, LDHB, BTG1, SARAF, PICALM, RAP1A, PPA1, RFXAP, GZMB, PCLAF, FGFBP2, GCH1, USP37, UBC, MAP4K5, ZNF619, HLA-A, RPL17, AP3M2, RNF19A, FOXP1, SPAG9, CEP57, CD180, TENT5C, SMG1, EIF1AY, ARHGDIB, TBC1D9, MEF2C, STAT1, MT-ND1, TAGLN2, RPLP1, CDV3, GUK1, P2RX5, RAB8B, COQ2, RNF168, IFIT3, KLHL21, COPB1, IMP4, ECE1, RPS13, NR4A2, USP10, RPS20, DOCK10, SUPT6H, EEF1AKMT2, RPL13A, XAF1, BDP1, EIF3I, SLC52A2, PSMD2, IPO7, PLAAT4, UTY, SECISBP2, STAT4, SSH2, TAP1, CMTM6, PARP9, UFL1, RORA, TACC1, NUP153, PTPRA, METAP2, CD79A, CMTR1, CCNL1, AQP9, SEC23A, SRP72, DDX5, VIM, SQLE, USP9X, STN1, KDM5D, FCRL6, RGCC, CCL4, DCP1A, CYLD, ZSWIM6, SFPQ, GFPT1, NKG7, CPD, DIS3, CSNK1A1, RPL23, INPP5D, USP9Y, IL23R, SP3, ITM2B, IFRD1, LAPTM5, BAZ2A, SAMD9L, FOSL2, SLFN11, ING3, ANLN, SLC38A1, CORO7-PAM16, LSM14A, RPL27A, CSDE1, RASSF5, SYAP1, TUBGCP3, MASTL, ARID5A, AFF3, CREBBP, GHITM, CCNG1, RACK1, GBP5, ARAP2, ELP1, CD8A, SLC39A14, FBXO33, RPL23A, MPRIP, ZBTB10, PIGS, ZNF816, PAIP2, TRAK2, TMBIM6, PHF2, ABTB3, PTMA, HSH2D, RNF125, MAP3K6, SSR2, HBA2, ATP2A2, GLS, YPEL5, PDE3B, RPS6KA3, NDUFS5, HNRNPH3, ZNF207, EIF4G1, CXCR4, GTF2F1, PRRC2C, ERRFI1, ATP8B4, IL3, NCOA4, HBP1, MYD88, HECA, EPS15, EEF2, TGFBR3, UQCRFS1, NUFIP2, RSAD2, WARS1, GNL1, NOLC1, NSUN4, NAP1L1, YIPF1, LEPROTL1, XPR1, ILF2, GNL2, SPTY2D1, CTNNB1, BEST1, ITK, HIF1A, HERPUD1, PREB, RPL5, RFTN1, LIG4, SRP9, USP22, KIF2A, SFMBT1, PPIF, TNIK, CSTF2, RPL7, KLF6, FCRL4, AKAP13, LCP2, IL2RB, PPP2R5D, MMADHC, XRCC6, SYNE1, RCAN3, EIF2A, IL21R, KPNB1, PLEKHA2, GATA3, SOX5, CANX, SETD1B, SOD2, APLP2, RPL11, EDEM3, ELF4, SMIM14, NUP210L, TMIGD2, SLC66A2, KDM6B, MLKL, C11orf68, SDCBP, MRPL3, GLIPR1, CLSPN, SET, TLE4, TULP4, LBR, TNPO1, NECAP2, CDKN1A, RORC, ADAR, GREM2, NLRP1, PRKCH, CDC25B, UBR1, SNW1, NUP210, SCAF11, DDX27, TAF1D, COG2, RPA3, ARRB2, OAS3, ITCH, IKZF1, PIGG, DALRD3, FOXN2, ZNF331, MAPRE1, DGKD, PPM1K, CD5, AMD1, BCAS1, HELZ, CDC14A, CDC42SE1, SUMO2, CYTH1, RALGAPB, SCFD1, EML4, KDM3A, STX12, SORL1, FMNL1, ARID5B, SREBF1, RPS14, TMEM245, MYL6, IL2RG, CRTC3, CHCHD2, TMEM183A, FURIN, TAB3, LPGAT1, ZNF638, GPRIN3, MAPKAPK2, RALY, INSIG2, TGIF2, FOS, SPTAN1, TBC1D15, EIF4A3, UBE2S, GIMAP5, DNAJA1, FYN, ZNF148, TTC19, IFI44L, RPL9, PLEKHB2, RPL18, SERP1, PPM1B, RAP1B, SUCO, BRD7, MADD, NCK1, CCT8, CMPK1, ARL6IP1, LDHA, DENND5B, IFIT5, CAMK4, HNRNPAB, B4GALT1, SPIB, SPOCK2, NOP53, BRD2, APAF1, RRM2, TMED5, CLK1, SNX3, CCND2, HERC3, EIF3G, BHLHE41, ELP5, TRIT1, GSS, RNF114, GNLY, BANK1, DNAJB1, RIPOR2, NECTIN2, FLYWCH1, JUNB, RPS25, ACSL4, C21orf91, BZW1, NLRC5, MYH9, RAP2B, MBP, MAP3K1, DDIT3, CD28, UPP1, SLC38A2, FOXO1, CLEC2D, CD48, APOBEC3H, TAPBP, CXCL8, RPSA, UBE2L3, DDX60L, RAD21, BUB3, BSDC1, PGAP1, EEF1D, SERINC1, CCDC117, SLC19A2, TRAPPC8, RBM33, UBE2F, WAPL, RHOH, USP38, BRD1, SELPLG, HCLS1, HLA-E, RPS15A, MRFAP1, PSME1, TNFRSF1B, CD99, RPL8, SH3BP5, KCTD20, IDI1, ZFP36, TUBA1A, NOL9, CD247, P2RY8, QKI, RICTOR, NT5C3A, RPS7, CALM2, ETF1, PTS, TCERG1, RPL29, ORC6, ARHGAP45, JOSD1, ABCC1, HABP4, ATP1A1, HLA-C, DOCK11, PITX1, KARS1, HECTD1, MX1, USF3, JAK1, SLC25A6, SCART1, RASGRP1, PIK3R1, SLC39A8, DDX17, EIF5, CDC42SE2, RANBP9, JMY, ANXA2, MTHFD2, CDKN1B, RCC1, IGLL5, PLAC8, HPSE, TRAPPC4, PI3, MRI1, SAMD9, ITSN2, ATG2A, ERAP2, GNAI3, NUP50, SRP14, RPL14, PABPC1, PPP1R16B, PSMB4, SEC61A2, STARD7, NIPA1, POLR3E, IFIT2, TAP2, PPP2R5C, ODC1, CSRNP1, ELF1, MAP3K3, RPLP0, GPR183, KRT81, PGK1, MCM7, ELOVL5, DDX3Y, PPP2R5E, MAP2K3, PRR14, PDE4B, ARF1, CHN1, NKTR, IGBP1, RBMX, DUSP2, COTL1, HIVEP1, LRRC59, YME1L1, PCGF5, TINF2, NUP98, AFF4, DYNC2I1, RPS9, HJURP, PNPLA8, NR3C1, SLC4A10, SEL1L, RPS8, TBL1XR1, FASN, GNG2, DDB1, RPS3A, AFAP1L1, OTULIN, ZBTB21, CARS1, PHF12, SC5D, DNAJB11, EIF1, USP19, XRCC5, SLC71A2, TRANK1, WTAP, LRIG1, HEATR1, MARCHF8, PPM1D, RNF157, GPR132, TOR1AIP2, GZMK, UBE2L6, TTC39C, KRT86, DIMT1, SRSF10, KIF5B, MSL2, WDR82, SRSF2, EMC3, CAPN2, OAZ1, WAC, DHX9, XRN2, WASF2, YEATS4, SNRK, RBM3, AQR, EEF1G, SELENOF, SRSF3, CHD6, CTDSP2, MXI1, RPL37A, TLN1, NFE2L2, MEI1, GPR171, ARRDC2, ALG5, RPS4X, CTSS, GNAS, UBR4, PFDN5, UBE2B, HSBP1L1, PIAS2, ETS1, ARPP19, DPEP2, NAA50, TM9SF3, CHURC1, PMPCB, XPO7, SESN3, SELL, PPTC7, SERTAD1, RASA3, SMAP2, LITAF, IRF7, USP14, INTS6, SSR3, RPS19, SBNO2, RABL6, NDUFB6, MT-CO3, ZNF45, WIPF1, BLTP1, FHIP2A, DLST, RPL24, TMCC3, ANXA1, LSS, RIGI, NIBAN1, THUMPD1, ILF3, PNRC1, GOLGB1, RPL31, SOS2, HELZ2, FAM171A2, MYCBP, PPIE, FAU, SLC7A1, GNA13, TNFSF13B, FNTA, RPL12, MAP7D1, EPRS1, H3-3B, NSA2, CYTIP, PPP1R15A, STAT5A, CDK17, GSPT1, STK38, UBALD2, AUTS2, HSP90AB1, LGALS8, UBA52, ACVR2A, MED23, RIF1, TPST2, AIMP1, PANX1, PJA2, RUNX3, ZFP36L2, PPP4R2, BRAF, NOP56, DHX29, S100A10, SPTBN1, LUZP1, EIF4H, LIMD2, SGK1, FTL, SBDS, PNOC, CD53, USP3, PABPC4, NAGA, TOPBP1, PPP1CB, KRT17, TIAM1, TPRG1L, CCL3, TUBGCP5, DHX36, VPS8, BIN2, CRNN, HNRNPA3, IRF4, NDUFAF5, GBP2, CHMP5, THY1, JMJD1C, SAT1, SAMD3, FBL, CTDSPL2, GOLGA7, DENND4A, AGER, WDR43, ITGA6, BOD1L1, NDUFB10, RMND5A, EXOC5, MOB1A, NAMPT, SETD2, RBPJ, KLRF2, IGF2R, CAB39, GLMN, EIF3E, RBM25, BRPF3, LARP1, IFI6, DDX3X, TSLIG3B, GAPDH, CBFB, EID1, GADD45A, MARF1, NUCB1, YWHAZ, ST3GAL1, PI4K2A, IWS1, MAPK1IP1L, HERC5, USP15, WASHC1, RPL41, ERO1A, AURKAIP1, DNMT1, PPP2CB, CD69, AHCY, ZBTB11, ZEB1, ENO1, RC3H2, ST13, SUB1, HSP90AA1, PPP6C, RPS6, GIMAP1-GIMAP5, TAOK1, EMB, TGFBR2, FTH1, RPS10-NUDT3, ELF2, CEP192, P2RY10, NIPBL, ANKDD1A, PDZD2, PSMB7, MS4A1, ZBTB18, PML, CAPRIN1, EHD3, KMT2E, CNN2, EP300, KPNA1, CLDND1, CYRIB, MAP3K2, NXPE3, HBB, UBR5, PSMA6, GPCPD1, TRAM1, UBR3, NOSIP, ZNF91, HEG1, PDS5A, DUSP5, RANBP2, MAP3K5, SLC71A1, SNX9, SFT2D2, IL6ST, KLF9, CARD8, BAP1, IL4R, EIF4A2, ANKRD12, RPL22, KANSL1, IL10RA, MT-CO2, SLC7A5, OTUD4, CD44, TMSB10, ZRANB1, CLASP2, PPP2R5A, NDUFB9, SKI, PFKFB3, ELL2, CD6, CSGALNACT2, OXA1L, CLC, MTDH, FOXO3, RPL30, SERPINB9, DCTN6, MIER1, MTERF4, FUS, SATB1, SUGP2, SLC25A5, HAVCR2, USP36, HNRNPA2B1, ADSS2, GPX1, STK17B, TNFAIP3, DNAL1, RPL4, NUDCD2, CD47, RPL13, PPP4R3A, USP1, DPYD, WRNIP1, ANP32B, ORMDL3, DCP2, ANAPC5, ARHGEF1, MRPS6, PPARD, FAM120A, LYSMD2, NUDT16L1, MX2, CAPZA1, BCOR, MT-CYB, PWWP2A, PHIP, SLC3A2, SIPA1L1, ZNF92, CLTC, NUCB2, TNIP2, RPL6, ANXA2R, EIF3M, H2AZ2, MT-ND2, PTPN3, RLIM, ICOS, GZMH, METRNL, FGD3, SYTL3, MRPL42, CEBPB, CCNE2, NXT1, RABGGTB, RPL27, PHF10, IL15RA, UBR2, TUBA1B, NACA, SLC26A11, MTCH1, PGRMC2, RCL1, NONO, CNOT1, ESYT2, ABLIM1, PITPNC1, SON, STRIP1, IL18RAP, COPA, ENY2, KHNYN, MEGF9, NFAT5, LPIN2, ZC3H7B, CFP, PSMD14, RPS26, HMGN1, TIMMDC1, CHIC2, ISG15, CKS2, SLC25A28, SDHB, LCK, NAIP, RUVBL1, TGIF1, FLII, S1PR4, SRRT, ITPA, REL, MMGT1, LARP1B, KDM7A, MCM6, FLNA, PCBP1, STAT5B, PRKCQ, KRAS, CNOT6, MEPCE, YY1AP1, SBNO1, ATXN2L, AKIRIN1, RASGRF2, HIVEP2, PDIA3, FAM107B, TGFB1, ZEB2, SLC39A10, IQGAP2, TPP2, PTPRC, ATF4, KDELR2, SURF4, ETNK1, MVD, TMBIM1, KDM5A, FRMD4B, NEDD4, LARP4B, PRNP, HNRNPK, RPS3, PASK, HLA-B, TSPYL2, ANXA11, CNOT6L, TRAP1, MYBL1, JKAMP, SYNRG, ARRDC3, ALOX5AP, RPL38, RPL35A, MECP2, UBA2, EZR, USP8, SFXN1, ORC1, RPS15, TPI1, WDFY4, GOLGA3, H2AZ1, CDK2, HNRNPH1, FDX1, PPP6R3, OXSR1, TC2N, CDKN2C, ATP5PB, CFD, SH2D2A, GCN1, SRSF6, LETM1, PTP4A1, PRPF38B, SOS1, RRP7A, MAPK1, REV3L, TOMM70, CHD2, YWHAB, B3GLCT, ATAD2, NCK2, SKIL, TTYH2, BIRC3, N4BP1, MRPL28, UQCRC2, KAT6A, GPBP1, SEPTIN9, CD22, KBTBD2, SLC35E1, MGAT2, HNRNPUL1, SPINK2, CCDC88C, GBP1, SSR1, LARS2, PDCD4, ZNF622, RPL10, ARIH2, PELI2, CAND1, NCR2, USP34, SF3B1, BHLHE40, CNIH1, RSRC2, GCC2, SETX, ZC3H12D, RALA, ATP1B3, FADS1, YBX1, INO80, PIK3CA, NSMCE2, PTGER2, IFNA1, STAU1, PACS1, RGS2, PDIA6, POLR1D, SLC5A3, RPL21, STIM1, BIVM-ERCC5, WHAMM, PSMB6, EIF4B, IFI16, MT-ATP8, RPS5, TMSB4X, C6orf62, SF3A3, AKAP17A, GLUL, AK2, UTP4, CFLAR, MAP2K2, TMEM131L, ZFAND5, IKZF5, SYNE2, HSD17B11, PGAM5, RPN2, CCDC93, ARHGEF3, RPLP2, PRDX3, MED13, RPL15, STK4, NPM1, PHF20L1, EEF1A1, CREM, MSN, IFITM1, CCDC82, BIRC2, EEF1B2, SYNCRIP, ITPKB, NELL2, FCRLA, CD55, HLA-F, PHB2, DLD, ZHX2, TYMP, PARP8, SIGLEC5, IFIT1, KATNA1, PTPN4, CCR4, PARP14, TAGAP, MAX, VPS26B, MED6, PLEKHA1, TNKS2, UBQLN2, ARF4, RPS16, KIF21B, PCSK7, EAF2, SLCO3A1, TPT1, SMCHD1, EIF4G2, SART3, CBLB, PRF1, TOP2B, RASSF3, RRM1, SMARCC1, ZNFX1, GIT2, PRKDC, VPS51, HSPA8, DDX21, DDX50, BLTP2, HMGB2, AFF1, MED15, ADD3, MCM3, NBN, RPS12, EIF3A, HAP1, LEF1, C1QBP, TUFM, NSD3, EIF3F, SLC25A36, SPPL2A, LASP1, SERINC3, RNF213, SELENOI, IRF2BP2, SYK, DYNC2H1, TRPM7, KLF2, IL32, MRPL32, CDR2, ZC3HAV1, MCFD2, ZC3H12A, ITM2A, PLSCR1, ATXN7, RAPGEF6, BIRC6, RPL10A, SRRM2, ARID4A, PSME4, ZBED6, BLMH, ITPRIP, MT-ATP6, TOP3A, ACOX3, TSC22D3, RPL28, KDM4C, SNRNP200, OSBPL10, SF1, KLRD1, CREBRF, CX3CR1, PRSS35, UBE2I, GZMA, PSMA1, SERBP1, TYMS, ZNF841, BTN3A2, PSMA2, SRSF7, RPF1, PLRG1, CHD1, EI24, PDE4D, CDK8, CEMIP2, MED24, SAMSN1, IVNS1ABP, STAT3, SLAIN2, OTULINL, RPS11, ALDOA, RTF1, OGT, TUBB4B, CKLF, SCARB2, MCL1, RPS18, CCDC59, PSMB9, EMD, HMGN2, CUL2, TSNAX, ITGA4, CD46, TRIM38, NEK7, TXNRD1, RHEX, UBE2D3, GBP4, YBX3, HSPA5, LCP1, RPS4Y1, EIF4A1, LINGO4, VCP, IRS2, P4HB, MANF, LYAR, RPS2, DHCR7, RPS27A, CSNK1G2, BAZ1A, IDS, VPS35L, AGO2, B2M, RNF139, ASXL1, HNRNPF, SOCS3, ZFY, PKN2, GRK5, HSPD1, RAB11A, GNG10, FCGR2B, C11orf58, SLC2A3, ZC3H11A, MDN1, KCNAB2, ACTG1, CSNK1D, RPL7A, TOB1, ATP5F1B, EDEM1, PPM1G, XRN1, TAF4B, H2AX, RNF149, ITGB1, H3-3A, BCL11B, RNF4, AKAP1, C9orf78, TMEM79, DNTTIP2, RSL24D1, G3BP2, RPS28, SRGN, PPIA, FAM8A1, LYST, SINHCAF, ARHGAP30, DUSP16, SAR1A, GABARAPL1, INKA1, SPCS3, RPL19, DTX3L, PKD2, HNRNPU, CCR7, GNL3, NUCLEOLIN, COX4I1, TBL1X, CFH, CASP7, DDX18, KCNA3, RYBP, MIER3, ARFGEF1, PDIK1L, STAG2, RPL26, PER1, STX11, RALGAPA1, BICDL1, MT-CO1, ARL4C, KLHL24, HMGXB3, IQGAP1, CPT1A, PPP2CA, RPS23, DDX6, CD38, BTF3, RPL32, RBM39, TIPARP, TNFRSF13B, SLC25A3, CNNM3, RBMS1

Column: jciinsight-6-152288-s099.xlsx-Tcell_-_COVID_vs_fluA-Unnamed_5
Caption: Supplemental data set 3
Genes (486): STK4, LEPROTL1, ZC3H12A, DHX36, MYBL1, KLF10, RPS5, ADD3, RPL15, SRSF2, TPM1, ATP1A1, TRIM38, ABCB1, NSA2, PTPRC, RBM25, CARS1, PMPCB, ZC3H12D, RPS16, ARID5A, CCNG1, RPS6, LINGO4, RPL17-C18orf32, SORL1, RALGAPA1, RABL6, TNIK, CLTC, CXXC5, PGRMC2, CCR7, SPINK2, RBM38, CD6, KDM5A, EIF4B, TNPO1, ZNF831, NCK2, CRTC3, HLA-F, RPS18, CLNK, MT-CO3, ITK, CDC25B, RPL10, BACH2, RPL36A, BTF3, SEMA4D, PECAM1, RPL31, USP36, TNFSF14, SNX9, MT-ATP6, STAT3, THY1, JOSD1, MTMR6, EIF3F, SRSF7, RPS26, EDEM1, NFE2L2, RANGAP1, PASK, TMEM123, ANKHD1, S100A4, B2M, SDCBP, RPS10-NUDT3, GPBP1, SRGN, RRM1, RUVBL1, RPL11, TRAM1, RPL26, KLF3, ZFP36, UBR5, PELI2, USP22, TNIP2, SC5D, SESN3, DSE, PTMA, CXCR4, IDS, TBC1D15, IRS2, BLTP1, ZHX2, EEF1B2, RNF125, GPCPD1, OXSR1, MVD, BIRC3, TMC8, RPS2, RPS20, RPS4X, TOB1, TSC22D3, HNRNPDL, CEP57, IL23R, TUFM, DUSP16, DAZAP2, RPS3, NDUFB10, MT-ND3, ABTB3, RPS3A, UBE2B, KLF2, LST1, MTMR10, TUBB4B, SARAF, GNL1, UBE2D3, PLEKHA2, HNRNPA1, FOS, RBM3, CREBBP, UTP18, RYBP, HIVEP2, NIPA1, STK38, FYN, TMEM245, SMCHD1, MT-ND4, RPL32, RPL27A, RPS19, PLEKHA1, GSS, B4GALT1, HECTD1, ITGA6, CAPZA1, TMSB4X, RNF149, TRAPPC8, CDC42SE2, DDX5, RPL13, JAML, SLC26A11, JUNB, CEMIP2, CLEC2D, RASGRP1, NXF1, NACA, EIF3E, SETD1B, PRSS35, RPS14, SF1, KAT6A, PGAP1, PGK1, RFLNB, FASN, UPP1, MT-CO2, UTY, SYK, FNTA, HLA-A, TAF4B, CD53, EEF1A1, PNRC1, HSPA5, SSH2, PDZD2, HECA, EIF1, EPHA4, DLST, MAP1B, RPS12, FGD3, CD44, MT-ND1, SLC39A8, TPRG1L, TLE4, FANCD2, SERINC1, PRKCH, SAXO6, C18orf32, EEF2, LITAF, CYTH1, TNFAIP3, ARID5B, ATP1B3, MTERF4, FAU, HLA-DRA, LAIR1, ZFP36L2, ODC1, RNF114, RPS7, ERMP1, PABPC1, S1PR1, SLC38A1, SUPT6H, ETS1, NBN, FOXP1, RPS25, SNRK, EIF4A2, PSME4, MECP2, ST13, RPL21, MXI1, ARL4C, LIG4, LYSMD2, USP3, PXN, NUP160, IL10RA, RPL3, HERPUD1, PFDN5, PDCD4, CNOT6L, LDHB, CD48, DGKD, RPL36A-HNRNPH2, HBP1, FLNA, ANP32B, RAPGEF6, PSMA1, IKZF1, DDX3X, CTDSP2, RPS4Y1, CYLD, ELOVL6, RPL38, RPL18, RPL6, RPL23, EEF1G, PPP2R5C, TRABD, RPL19, FOSB, GSPT1, ANKDD1A, RGCC, ATF4, STAT5B, GCC2, EIF4A1, TGIF1, PPP2R5E, DDX3Y, TMBIM1, CCR4, RESF1, S1PR4, BTG1, ATG2A, SOCS3, HLA-B, EIF1AY, SATB1, SERP1, MED6, CRACDL, MT-ND2, EZR, USP10, SFPQ, CHD1, RCAN3, RPLP2, EML4, FAM177A1, RPS9, MRI1, ABLIM1, OSER1, RASSF3, STAG2, HBB, ZNF91, LEF1, APOBR, KRT17, CNIH1, SETD2, LDHA, KIF2A, SELL, DNTTIP2, MAP3K1, RPL27, RIPOR2, CREM, TGFBR3, NLRP1, CFH, RPL14, RPL23A, NR4A2, RPL30, IER2, IRF2BP2, RASA3, NOP53, NUP98, SGK1, RPL4, MT-CO1, SOD2, ARRDC2, PDE3B, MAP3K2, MCM6, PPTC7, ARFGEF1, PDS5A, CSDE1, SERPINB9, P2RY10, BAZ1A, EIF3A, HIVEP1, RNF139, RPL29, FOSL2, NPM1, ANXA1, TET1, YWHAZ, AKAP13, RPS13, RPL35A, SLC38A2, SYNJ1, TMBIM4, SRSF3, EP300, CFLAR, HSP90AB1, RPL22, UBC, TENT5C, STX8, SYNE2, WAPL, RPS23, ZEB1, KRAS, KLHL24, NR3C1, SPTBN1, HLA-C, CYTIP, RPL13A, SLFN11, DYNC2H1, RPL9, USP9Y, FTH1, IL6ST, FBL, PIK3R1, HIF1A, BRD2, RPLP0, PTPN6, ZBTB10, KCTD20, FCRL4, ZC3HAV1, TC2N, CYTH2, BIRC2, DNAJA1, MEI1, PHF12, HSPA8, SLC4A10, EIF4G2, UBE2S, PDE4B, GCN1, RIF1, RPL5, ZNF331, CALM2, HLA-E, ARAP2, POLR3E, BICDL1, H2AZ2, ITGB1, WDR82, CKLF, YPEL5, SLC2A3, IL1R1, SCRN1, TTC3, SYAP1, MT-CYB, RPS15A, RPS15, AP3M2, CDC42EP3, CD55, IL4R, TNFSF13B, RORA, RACK1, RPL41, MAPRE1, WHAMM, KRT86, MCL1, KMT2E, RTF1, IL32, ESYT2, ROMO1, KLRF2, CLK1, TAGAP, AFAP1L1, RPL12, NRAS, CDV3, PLEKHB2, DDX21, ZBTB40, PPP1CB, RPL10A, ASXL1, P2RY8, ZBTB11, RSL1D1, DOCK10, TMIGD2, PIAS2, TPT1, RASSF5, SPOCK2, ZNF622, FAM107B, UBR1, NIPBL, RHOH, RPS27A, DGKQ, GATAD2A, PDE4D, CAMK4

Column: jciinsight-6-152288-s099.xlsx-Tcell_-_COVID_vs_fluA-Unnamed_10
Caption: Supplemental data set 3
Genes (66): ERO1A, SRSF3, B2M, IVNS1ABP, RSAD2, FTH1, RPL7, IFIT5, PARP14, SAMD9, GZMA, SNX3, SAMD9L, MS4A1, RPS27, ADAR, XAF1, SELL, JUN, GBP4, RPL7A, PDE4B, FAU, IFIT2, TPI1, IGF2R, MYL6, TAP1, MSN, HBB, GBP2, IFIT3, GBP1, RIGI, H2AZ1, MX2, HLA-C, STAT1, MX1, HLA-A, RPSA, GZMH, RNF213, PRF1, KDM7A, LDHA, PDIA3, ISG20, CREM, CD53, TRANK1, MBTPS1, NAMPT, UBE2K, GZMB, SRGN, OAS3, HIF1A, IFI44L, ELF1, SAT1, PLSCR1, HLA-B, IFIT1, GAPDH, RAP1B

Column: jciinsight-6-152288-s099.xlsx-Tcell_-_COVID_vs_fluA-Unnamed_15
Caption: Supplemental data set 3
Genes (20): GZMA, GNLY, BANK1, FLNA, PDE3B, MYO1E, ANXA1, IVNS1ABP, LIG1, WDFY4, SMIM14, ATP1A1, RPL7, CD8A, BHLHE41, AHNAK, SPIB, NIBAN1, GZMB, SYK

Column: jciinsight-6-152288-s099.xlsx-Tcell_-_COVID_vs_fluA-Unnamed_20
Caption: Supplemental data set 3
Genes (32): RPS4Y1, RPLP0, RGS2, CFD, LENG8, FCRL5, TLCD1, SRGN, FCRL4, PABPC1, HNRNPA1, PEA15, CXCL8, SEMA7A, EEF1A1, MEMO1, SPIB, PTPRC, SARAF, DDX3Y, IGLL5, IL7R, CNOT6L, MS4A1, GLUL, TBC1D9, GPALPP1, HLA-C, SATB1, FTH1, ITGB1, TNFAIP3

Column: jciinsight-6-152288-s099.xlsx-neut_-_COVID_vs_healthy-Supplemental_File_3_Cell_Subtypes_All_Donors
Caption: Supplemental data set 3
Genes (1792): PPP1R9B, MAP2K2, MAP3K2, TP53I13, INTS6, EVPL, FAM111A, RBCK1, EMP1, RPS6KA5, ENTPD5, RUFY3, SNX16, MUC1, ADGRE5, PPP2R2A, RLF, NCF1, LASP1, TRAPPC10, RAPGEF2, DSTN, LDHB, KBTBD2, VAV1, LRFN1, MSL1, ISG15, TOR1AIP1, MORF4L2, CHKB, FEM1C, ITGB2, TMPRSS11D, ASPH, SEMA6B, HAS2, IL1B, VWA1, STK40, OAS3, PLAC8, TMEM70, CYSRT1, HSD17B11, PPP1R15B, FSTL1, OGA, PAICS, USP53, ZC3HAV1, TOP3B, MMP25, SERPINB13, DNAJC25, CAMK1D, NSRP1, CASP5, RDX, SPG21, PLEKHA2, SNX10, FAM3B, H1-0, COL18A1, RBPJ, TREM1, OAZ2, NIPBL, DACH1, PRRC2C, GOLPH3, HOOK1, ACTN1, ACOT13, ARHGAP21, PLEKHG3, MAFF, CDKN2A, RIN2, PTPRK, FNDC3B, NDRG2, CCR1, AGFG2, TPR, ZNF684, NBPF20, RNF130, IER3, PLCB2, STX3, TGFBR2, ELF3, BATF, ITPKC, HNRNPDL, RNF24, SARAF, PALS1, CAAP1, KRT80, CD93, NHSL3, GRHL1, SLC9A6, ERN1, PHLDA1, RPS27L, MT-ND6, DYNC1I2, RPTN, PLSCR1, CTNNA1, TNFAIP2, SOCS3, GRAMD2B, SLC20A1, LTA4H, ARHGAP9, CR1, EIF2AK3, SH3YL1, WASF2, EGLN1, PDZD2, IL18RAP, RAB9A, JAK1, GNG7, CTSS, BLOC1S6, DUSP16, MTHFS, THBD, PARD3, CDC50A, RNASE7, SRSF7, RPE, APOBEC3A, ALS2CL, FCHSD2, G0S2, TIMMDC1, RCC1L, TTC19, HRK, CSF3R, MLLT1, GOLM1, IL36A, RRBP1, DOCK4, AMMECR1L, HLTF, SDC4, EGR2, PIEZO1, LDLR, HLA-DQA2, TRIB2, ATF4, KCNJ15, MUC20, DGLUCY, RBPMS, UTY, IL1R2, RINT1, NFKBIA, SIGLEC5, PGD, MVP, PARL, SNRPF, FAM234B, CHST7, RPS6, INSR, HK2, ANKRD12, EFHD2, F5, LONRF1, PCBP1, SERPINB4, SAMD9L, H2AJ, LCN2, SPINT1, MFSD12, ICAM1, DOCK8, ARAP2, TACC3, PTPRC, TLK1, XRN2, MAOA, CES1, EXPH5, P2RY1, JUNB, RPS18, GPT2, ISY1-RAB43, GADD45B, CSGALNACT2, ATP8B1, ATP6V0B, GLUD1, SUN1, CD83, CEBPZOS, GNAI2, ICMT, PDK3, BCAR1, VGLL4, DIO2, TLN1, OR14J1, CYSLTR1, BOD1L1, ARHGAP29, KDM3A, MYOF, CFLAR, MUC16, EHD3, NRP2, KLF4, ZBTB38, CCDC174, SOX4, ZC3H6, CALN1, LYST, CKB, EPS8L2, ZC3H12A, NOTCH1, FUCA1, STAT1, DUOXA2, RGS2, BTN2A1, GBP2, JMJD6, NIPAL3, RSAD2, CTSH, MAP7D1, OLA1, CHMP4B, LONP1, KCNAB2, CRNN, ZNF200, GBP3, TBC1D1, TUT7, PPP2R5C, CYTH4, FAM168B, GBP1, MISP, TAGAP, PTBP3, SRF, TRNAU1AP, GLO1, PHIP, TNFRSF1A, MUC22, MYO9B, RPL12, PRELID1, MAK16, USP9X, ATXN7, LYPD2, IGFBP3, GPR153, MPEG1, APOL2, BNIP3L, CST6, HCK, UGT2A1, HSPG2, USP32, IL18, PABPC4, PA2G4, EGLN2, SRGAP1, RND3, GLIPR1, TOP1, LIMS1, THRAP3, FLOT1, TNFRSF10C, SEL1L3, PHF14, NCOA1, MSN, CARD16, SPI1, FAM120C, CFL1, ACADM, RAF1, BEST1, LAP3, ANXA2, MT-CO1, CXADR, LY6K, MIER3, FOSL2, INKA2, BID, CCNC, FER1L6, PGS1, ATF6, KLF5, PPM1F, ITGB8, ADRA1A, KRT23, B3GALT4, MNDA, PTTG1IP, RCN2, IMPDH1, IRF1, KIF16B, ASAH1, DBP, ZFP36L2, CNPY3, PDIA4, PIM2, SMS, FTSJ1, AP1G1, CAPN5, RELA, DYNC2I2, SRPK2, THEMIS2, HSPB8, TSC22D2, DDX5, RACK1, SPDL1, SCYL1, PLXNB2, GAN, DOCK5, CCNG2, SLC1A1, FCGRT, SLC7A1, POF1B, ARF1, LYRM1, RIPK4, PLS1, JUND, CASP4, H3-3A, ZNFX1, PDS5A, ETV7, ABTB1, SCNN1B, PITPNA, MYO5B, DOCK9, FPR2, HSPA6, AQP3, NDE1, VCPIP1, ISG20, CYTIP, AP5B1, RPS12, COX5A, PROSER2, TMEM212, RCC2, LUZP1, TPT1, ZNF516, KPNB1, SPINK5, P4HA1, RBM8A, NDFIP2, RFK, DACT3, CDC42SE2, HBA2, MID1IP1, ITGAX, SRPX2, VDAC2, OPTN, FAM3C, RNF44, TFRC, LY75-CD302, WDR26, YES1, EPRS1, HDAC5, VDR, CYRIB, TUBB6, TGOLN2, KRT78, ZNF467, MME, CCNQ, STX18, SLC9A8, MX2, FOSB, DDX39A, BIVM-ERCC5, NFKBIZ, GLUL, EIF2AK2, NDUFV2, CDK5RAP2, CSNK1D, TLCD2, ZNF267, OGFRL1, LAMC2, HNRNPD, STK39, EMB, AIF1L, FNIP1, PIK3CD, ID2, PDCD7, HLA-E, EIF5B, SERBP1, SCEL, CYLD, SMC5, SOX9, SPRR3, CEACAM1, PRMT2, CCT6A, SECISBP2, IGF1R, C1orf116, SLCO3A1, FGL2, PXN, MBP, IL17RA, ABLIM3, SMYD2, PELI2, GADD45G, REXO2, UBE2R2, BMAL2, KRT7, FUT6, NECTIN4, NUP98, EID3, CEBPB, CXCR1, RASSF5, PEA15, CCNY, EP300, LY6D, DIP2B, TAPBP, KLF7, PNRC2, PGGHG, KIAA1755, CAMK2G, IER2, ARHGEF10L, SCAF11, RTN4, TBL1X, FEM1B, PDZK1IP1, XDH, ST14, MAPKAPK2, SNAPC1, RPS15, AGAP3, WASL, ZBTB26, GALC, MAGI3, TBC1D22A, CST7, SOD2, ACTB, IER5, ELL2, CASS4, RILPL2, STAG2, CEP70, AHCY, DAZAP2, RPGR, PI3, C3orf62, CASP7, RPL4, MAN2A2, UBE2M, NSMAF, SLC2A3, PKD1, MALL, VPS13C, SERPINB2, HEXIM1, MGAM, NECAP1, HES4, MIDN, RIPK2, CLDN1, HAS1, ZNF483, PDPK1, NFAM1, CNN2, MYO1E, AKAP8, PAK1, RAPGEF1, FMNL1, NAPEPLD, N4BP1, CTTNBP2NL, RARA, SPDYA, GBP5, ASTN2, GULP1, MLPH, TNFSF13B, CXXC5, MT-ND3, SELENOH, RUBCNL, RAB34, EIF4A3, TMPRSS11B, TMEM123, PCF11, ANKRD44, AHR, SPATS2L, RPS11, POTEI, PDIA3, STK17B, TTC22, EXOC6B, SP140L, ASF1B, H1-2, TJP1, TEAD3, POR, ARID4A, TACSTD2, B2M, VAMP8, SLC15A2, ACACA, CHRNE, ZNF292, ZBTB24, SIPA1L1, HCLS1, ST13, ESPL1, HSH2D, ARID5B, BZW1, DOT1L, LSP1, PML, ABCA7, YPEL5, TNFRSF21, SLC4A7, FAM53B, SYNE2, JARID2, USP15, RPL13, GK, SREBF1, SDCBP, LPCAT1, CDK6, IQGAP2, SLC25A13, CLIC5, CLCA4, CSF2RB, SBNO2, RNF31, TIFA, PTPN6, DAAM1, LPCAT2, ELF1, GPATCH2L, HEXA, CTDSP1, LYPLA2, DENND5A, TGIF2, ARRDC2, SCAMP1, ANK2, ANKRD36C, ST20-MTHFS, KYNU, TMEM154, XAF1, PRSS8, CXCL17, CYBA, TIMP1, MEFV, KIAA0513, RBKS, PAX9, PHC2, LCMT1, B3GNT7, CD53, RPL26, TNFRSF14, HILPDA, IRAG2, PTPRJ, SRD5A1, LYN, H2AC25, ACSL5, IFNG, LY6E, CYP1B1, FUS, SMIM5, IFI6, CHI3L1, UBR5, CHD4, ATP6V1B2, TSC22D3, EIF5, BCAS1, H4C8, TGIF1, DLG3, SMARCA2, ZNF532, DDX3X, CEP350, RNF149, FBXO32, NABP1, PLEK, MON1B, OSMR, DAB2IP, WLS, RPS9, CD2AP, TRIM69, EEF1D, MYCBP2, IL1RAP, UBP1, DDX3Y, NLRC5, TM9SF3, CCN2, HS3ST1, DHRS9, MEPCE, PPDPF, KMT2C, TBK1, PLIN5, RMND5B, RPS7, CALHM6, MTUS1, AKNA, TMEM273, HNRNPA2B1, TMEM184B, SMCHD1, IL1RN, CSNK1G2, DHX32, MAP4K5, TBC1D15, ZNF285, ALG11, C17orf107, PPP1R14B, SCARF1, RMDN3, RPL21, RGS1, HAL, RHNO1, SGTB, ATP10B, FLOT2, NPC2, MRPS15, HPGD, GNG12, BCL2L1, FRMD6, CD55, MAX, WDR1, TRIM2, CAB39, NUP153, PSMB9, F3, ZNF117, NINJ1, RPL14, APOBEC3B, AKIRIN1, ECE1, ARHGAP10, SH3BGRL2, AFDN, AGO4, OSBPL3, LSMEM1, TWF1, ARRDC3, ABO, FGD4, RBM39, SLC38A2, KRT19, TRIO, SRXN1, TMPRSS2, PBX2, SGPP2, PPP2R2C, MICAL2, CAMK2N1, ABHD17C, IVNS1ABP, CDKN2B, RASSF2, CHRNA10, SMAP2, TOMM70, ZNF331, IL13RA1, TCF25, TLR2, BIRC3, MAL2, SHISA5, IL18R1, HECA, EPS8L1, STS, NEDD9, AFG2B, PRDX1, PTPRH, ARHGAP27, IPMK, GCOM1, CDH1, WWC1, CALM1, SH3BP4, CERK, FTH1, TMCC1, SH3BP2, SEPTIN8, NARF, HCAR3, LRIG2, CCR5, HVCN1, DYNLT1, SEMA3C, ZNF875, TLE3, IRS1, PSAP, LILRA1, EEF1G, LNX1, UBE2D3, ZNF180, WFDC2, MLLT11, AMOTL2, CPPED1, TLE5, PHF20, AHNAK, BPGM, ANKHD1, AGPAT4, HEG1, MIF, RASAL2, ANKRD13C, A2ML1, GMFG, CRYBG3, ZNF664, CIMAP1B, CSK, PDLIM1, SEPHS2, ESRP1, ZNRF1, IFITM10, PARP8, UNC93B1, FKBP5, PTK2B, LGALS8, ELAPOR1, TSPAN6, AGAP6, DUSP4, INPP5K, NR4A2, ADGRF1, NSA2, ECM1, SRD5A3, MYH9, YWHAZ, CREBRF, ALOX5AP, GYG1, ATL2, CLTA, PERP, GLT1D1, PELI1, DLEC1, NEDD4L, ITM2B, KAT5, NOP10, LST1, UBE2L6, NAA25, GPR155, SFPQ, CLDN7, CCN1, CCL4L2, ADM, SLC45A4, PACSIN2, CCDC50, SLC20A2, DNTTIP2, PSME1, MCL1, PIK3R3, RBM25, PLEKHA1, NME1-NME2, ADAR, SKA2, NFXL1, RNF139, NAPA, IFRD1, ADGRE3, EPHA2, HLA-DPA1, DNAJB9, CAP1, ZKSCAN7, PECAM1, ARHGAP45, CALCOCO2, SAT1, LIMK2, PPP1R15A, RNF223, DUSP5, SLC25A23, GPBP1, PTGES3, IRS2, CHST11, ST6GALNAC1, AGR2, LRRFIP1, YPEL1, CLEC4E, HLA-DQB1, CIRSR, CD69, GLG1, CD300A, CSNK1E, ADPGK, CDKN2D, HERPUD1, ATP2A2, SAE1, CCNL1, CSTA, ISG20L2, RPL8, IFI16, GUK1, KMT2E, ALDH3A2, HSP90AA1, FBXW4, GLA, DPYD, NIBAN2, TRIM29, CLEC1A, PGCKA1, BLVRB, QPCT, MT-ATP8, COBLL1, ALDH1A1, PCMT1, MBOAT7, PIGR, BTG1, RPL18, ATP5F1A, FAM133B, FGR, ITSN2, RGS18, UHMK1, EVI2B, MPIG6B, BTBD19, TSPAN2, ISOC1, RAB5C, SH3D19, TPP1, ZNF185, DUSP1, SNX20, CDC123, SCAP, SH2D3C, EWSR1, COL9A3, SERPING1, SLC28A3, TMEM126A, KLHL15, S100A10, NENF, KRT15, VIM, TNS3, MT-ND2, NFAT5, ARID5A, RPS14, IMPA2, ITPK1, MIDEAS, SCNN1A, CDKN2AIP, H1-4, DUSP14, CEACAM7, FUT7, ITFG1, MACC1, PADI1, H2AZ1, FUT3, DSC2, SASH1, MTF1, TM9SF4, SUSD6, PREX1, ETV6, PHACTR4, KMT2D, CEACAM5, DNAJB6, CORO1A, GCNT3, IDE, RANBP2, PPP1R18, KAT6A, SNX9, PLIN4, BTNL8, DDX24, ARHGDIB, CD4, CFAP45, TWF2, LBR, SLC39A11, MBNL2, KDM5B, RPL10A, AQP5, TMOD3, ABCA1, SRGN, LONRF2, ALDH1A3, LAPTM5, ARMH4, ELL, MT-CO2, PROK2, DENND3, RIF1, S100A8, STAT5A, S100A6, S100A11, CAPN14, CYTH1, JCHAIN, SRSF5, SELPLG, LDAF1, SLC12A6, FES, KDM4B, P4HTM, CACHD1, LMLN, SON, TAP1, SLURP2, BST1, SCRN1, VPS37B, PARD6B, DRC7, DNAJB11, PMF1, PPP4C, BAG2, ALDOA, GM2A, GIPC1, CAPG, TOM1, DYRK2, RAB21, FRK, IQSEC1, TSPAN1, PXK, NCOA4, TNRC6B, FDX1, IDS, API5, TMEM106B, APOL6, BAZ2A, REC8, PBXIP1, ADAM8, STX10, PSEN1, CDKN1A, MUC4, EML4, C5AR1, SPNS2, POU5F2, SORL1, MSMO1, CGN, IL18BP, STX11, HMGB2, CHD1, VPS13D, BCL6, TMCC3, ZMIZ1, FRMD4B, WIPF1, SIRPD, NFE2L2, DHRS3, ITGA2, BRD4, ADAM9, CSMD2, TEAD1, MAML3, NUB1, ETF1, GPCPD1, LMNB1, NCR1, ADARB2, IL1A, BAZ2B, MLLT6, PHACTR1, HNRNPH3, PDP1, FMO2, SH3PXD2B, CAMK2D, GPAT3, SULF2, STAT2, NBEAL2, CXCR2, USP54, KCNK1, SEMA4D, RASEF, GPR65, MMP14, RALA, NKIRAS1, LDHA, NCCRP1, RELB, FBXO34, PRSS22, SRRM2, NUCB1, RPL13A, SLC43A2, IL17RD, EIF1AY, SP110, BOD1, CEACAM4, RPS24, PNRC1, SDCBP2, HAPSTR1, MCFD2, AIF1, GIPR, DDX56, AKAP13, GBA1, IKZF2, ANXA1, BAZ1A, RARS1, ZDHHC20, RPL5, PPP1R10, ENO1, MYO1B, DBNDD2, MFSD6, SEC14L1, FOXA1, CD200R1, ACTG1, RLIG1, PSD3, DKK1, RALGDS, CXCR4, TRANK1, ORAI2, MYL12A, TNFRSF8, ACSL1, SDC1, TTN, LYZ, MXD1, TRIM25, PHOSPHO1, STAT6, PLEKHA5, CSF2RA, HSPA1B, SLC44A2, HELZ2, PDCD4, RPL15, ATP5MC3, PSENEN, R3HDM1, EFNB2, ABHD5, NME2, UXS1, COP1, DTX3L, VRK1, PRSS27, TMPRSS11E, ADGRG5, NCKAP1, PDK1, EXOSC4, TAX1BP1, ANKRD11, EHBP1L1, MUC21, SDR16C5, TAP2, RBBP6, LMO7, OSM, DST, MEF2D, UPP1, TET2, PLXDC2, SELL, IGF2R, CLASRP, CASP1, SETX, S100A4, KIAA1217, KREMEN1, KRT13, YOD1, NADK, HNRNPF, APOBR, TMCO4, LRATD2, PPP1R2, NTN4, IFITM2, MYO1F, H2BC21, SLPI, CCDC91, HSPB1, NR4A3, TUBA1A, FCGR2A, RPL19, PI4KA, SYNPO, SF3B1, FYB1, HLA-F, FN1, SP100, FMN1, RPL34, CALM3, BCL3, A4GALT, LTBR, GSTP1, RPLP2, COX6C, CDYL, TM4SF1, ARL4C, TNFRSF1B, PSMC2, C12orf75, TMEM52B, PIK3R5, BCAR3, SLC35E4, BHMT2, FCGR1A, PLK3, UPF1, ZNF250, CRYBG2, MRPS5, TIMP3, GRHL3, PIK3IP1, ERLIN1, CNN3, PTPN3, CIITA, PSMD1, TSPAN3, MFHAS1, PYGL, ADGRE2, ARHGAP25, KIAA1191, SERPINB1, CNDP2, CD24, CNTNAP3, NRIP1, MYADM, GOLGB1, SH2D4A, ERI1, S100A12, UNC13B, SH2B2, PNPLA8, KATNBL1, AZGP1, MET, CHST15, MNMIP1, TXNDC11, ZFP36L1, TMEM259, JMJD1C, JMY, ARFIP1, CDC42BPB, ARHGEF40, ARRB2, BCL2A1, PITX1, GIMAP4, IRF7, PLS3, IFI27, LRPAP1, SUCLA2, PPP1R12C, BMP2K, CTSL, ITGB1, AMD1, RIOK3, SLC2A13, VASN, CBR4, TRA2B, CLCN5, ZNF57, TMEM40, PABPC1, CTNND1, RPS13, ZDHHC18, GBP4, ZNF780B, MXRA7, GAB2, ATP1A1, TTC9, NOD2, SLC11A1, TAGLN2, DNAJB4, AKT1, LMBRD1, SECTM1, SLC22A23, SWAP70, TRIP10, LRRC41, FOS, APP, UBALD2, LRRC25, SLC15A4, HIVEP1, KIAA1671, CKAP4, SIRPA, TRIM16, KRT4, TREML2, GRB7, CAPN2, C3AR1, LEPROT, PRKDC, PTPRE, UBC, MS4A6A, CRIM1, YAP1, UBAP1, HLA-C, C12orf76, AP5S1, TCIRG1, NLRP1, PLAUR, PELP1, PCYT1A, TC2N, METTL9, MDH1, KRT16, SRSF3, RAB20, EIF3E, TBC1D14, RBM27, TMSB4X, JUP, CYB5D1, USP18, MRPS17, EFNA1, TYMP, EHF, RNF166, BCLAF1, HES1, LYSMD2, CLIC1, KMT2A, LGALS9, LRG1, ASAP2, RPS4X, VCAN, PCDH1, HLA-A, RARG, PM20D2, LY75, ITGAM, ZNF333, MTCH1, KRT17, ABHD2, RPL37A, PSMA6, MGST1, TNFRSF10B, SMAGP, HM13, KDM6B, TBC1D12, C6orf132, RPL18A, ZFAND3, DDIT4L, LACTB, CHST12, YTHDC1, PATL1, TLR8, PADI4, HBB, FRY, MAP3K8, HSP90B1, VASP, EIF1, ARID3A, ARHGAP5, DNAJC25-GNG10, GABRP, H3-3B, TSFM, CBLB, EMC4, MAL, PACS1, USP6NL, CAV1, VNN2, P2RY8, GALNT5, LCP2, GNG10, CDC42SE1, PPIA, HPCAL1, PLEKHF1, CDS1, INPP4A, RMND5A, PLIN2, TMPRSS4, XPO6, CYP4B1, VSIR, NIBAN1, RERE, ALPK1, HNRNPA3, HLA-DPB1, PSME2, SIK3, PTAFR, TET3, DSP, FBXL5, HDAC4, CLU, MPHOSPH9, CSRNP1, PSCA, ABCA13, PARP9, KRT24, RAB43, ESRP2, JOSD1, SLC25A37, HSP90AB1, LRP10, SERINC2, EZR, S100A16, UTRN, GPRC5A, MYO6, GNE, IPO5, RDH10, ATG3, MYBBP1A, ANKRD36, OAZ1, IL6R, DDIT3, TMEM164, KRT18, COTL1, HDGF, POLR2K, CFH, AFF1, ERP29, HCAR2, CEACAM6, SIGLEC10, IRF8, SFT2D2, TRAPPC6B, TNFAIP3, MAB21L4, CFD, CWC25, ITPRIP, RCSD1, NGLY1, LYNX1-SLURP2, CENPU, FFAR2, CCND1, KLF9, TMPRSS11A, STX4, GLB1L, FHL2, ARAP1, ZNF706, PTGS2, SSH2, SEPTIN11, RB1CC1, H2BC11, PLAT, GNB2, RARB, TJP3, FLNB, HLA-B, LIPH, FGD6, ADCY3, SPRR1B, RHBDF2, ALDH3A1, DERA, ADPRHL1, HECTD1, RNF213, SH3GLB1, UBE2B, ZNF107, CTSB, TOPORS, RALBP1, CNOT2, NET1, ICAM3, BRD2, SH2B3, CTSV, ICAM4, TNRC6A, SKIC3, SLC6A6, B3GALT5, AGFG1, ECHDC2, ZNF316, ATP1B1, PKN2, PARP14, PLEKHM2, ARHGAP32, IRF9, PSMB8, MT-ATP6, HMOX1, SRRM1, TGM2, DENND4A, ERV3-1, CLDN23, FLG, TRIB1, MS4A1, ELOVL5, IFIH1, MORF4L1, CISH, INPP5D, NHERF2, DNAH17, CLEC7A, NRDC, RPLP0, SNN, TENT5A, DDX21, CD177, PAIP2, LARS1, LRRC1, MAP3K4, PDLIM7, MARVELD2, HOPX, STK10, ERGIC1, RASGRP2, DUOX2, ZNF212, H2BC5, ARID4B, ATP6V0A4, STAT3, OR5AN1, ARHGAP26, C16orf54, DNAJA1, VGLL1, MPP1, ATP6V0D1, LPIN1, RNASEK, BHLHE40, CHD2, RNF39, JAML, MLKL, ADGRG6, SLC40A1, LAMC1, ATMIN, TECPR2, EGR3, AVPI1, ATOSB, CLDN4, NUDT16, AMPD2, RPS15A, COG6, CAMSAP2, BANK1, PTBP1, GNA13, PLP2, ARHGEF12, MYH14, SLC60A1, GRB2, RPS8, S100A9, RHCG, FERMT3, IGF1, HIPK3, FAT1, RAI14, RHOD, REL, IL33R, SPAG9, GABARAPL1, MAP3K11, SPSB2, MAN1A2, THBS1, CD274, CCNH, LRBA, ZNF382, RAN, GADD45A, CATIP, MT-ND4, CDH23, ERBB3, CYFIP2, RLIM, SLC6A14, NUDT5, NAV1, HIVEP2, VMP1, PPP1CB, ARL5B, SMG1, SLC3A2, CLC, EIF4A1, LIMA1, DDX47, PPL, FOLR3, DHCR24, COA6, EDC3, TSC22D1, NSMCE4A, TINAGL1, AGRN, STEAP4, CEACAM3, ATG16L2, RNASET2, CDCP1, PGK1, SPTAN1, UBE2S, ASXL1
